Source: Rummagene, which extracts columns of genes from supplementary tables. Genes are given as human symbols even where the study used another organism, and not in the table's order.

Genes (12): NUCLEOLIN POLR3H C4A TBL1XR1 C7 C6 SUPT20H PLAC8 C5 BBS9 C12orf57 C9
Column: ol5c04149_si_001.pdf-7-C3

Genes (10): C6 C7 C5 C2 C12orf57 POLR3H C4A NUCLEOLIN C9 C3
Column: ol5c04149_si_001.pdf-9-Atom; ol5c04149_si_001.pdf-9-Atom_2

Genes (8): C12orf57 C9 C2 C6 C3 C7 C5 C4A
Column: ol5c04149_si_001.pdf-9-Atom_1

Genes (7): C3 POLR3H C5 C7 C6 C2 C4A
Column: ol5c04149_si_001.pdf-11-C1

Genes (7): C9 C5 C3 C2 C6 C7 C4A
Column: ol5c04149_si_001.pdf-11-C2

Genes (6): C4A C12orf57 C6 C9 C7 C5
Column: ol5c04149_si_001.pdf-11-C3

Genes (8): C9 POLR3H C12orf57 C7 NUCLEOLIN C5 C6 C2
Column: ol5c04149_si_001.pdf-11-C4

Paper: PMC12814512
